Gene lists read by software from the paper's tables and supplementary files (Rummagene). Names were converted to human gene symbols, whatever the organism studied; row order is not kept.

Genes (10): FAH, BCKDHA, PAH, IVD, MMACHC, OTC, HCFC1, ASL, PCCA, MMUT
Column: DataSheet_1.docx-2-MMUT
Caption: weeks and 15,507 premature infants (GA <37 weeks), were enrolled for the study ( **Supplementary Table 1**)  Click here for additional data file

Paper: PMC6967400
